Paper: PMC6376555 (part 1 of 2)
Source: Rummagene, which extracts columns of genes from supplementary tables. Genes are given as human symbols even where the study used another organism, and not in the table's order.

Column: Suppl_Table6_xyz11965c0dc4b98.xlsx-Sheet1-Gene_1
Caption: Supplementary material
Genes (1928): AP2A2, MSL3, RAC1, C19orf12, RPN2, FHIT, PLEC, DUSP2, AMOTL1, PGM3, FLT4, NFIB, ZNF561, ERCC6, SCRT1, NDNF, PSMD11, PTPN7, CCNT2, NEUROD1, TRIM65, GIGYF1, ARSD, FBXL16, RFX5, SPHK1, HNRNPA3, CFAP43, ZNF322, COX5A, CRTAP, CHMP7, ZNF394, ARID3A, WEE1, MRPL46, JMJD6, CCDC12, NPEPPS, ZER1, TRAF7, PRRC2B, SYNRG, GNPNAT1, DMTN, CALCOCO2, CDC25B, GPATCH11, KLHL12, MBOAT7, SEMA4D, MFN2, RASGRP3, ZSCAN25, HIPK3, TMEM174, MSTO1, COPS3, PPM1G, SYNCRIP, SOD2, CTDSP1, G3BP1, TRIM44, RPL29, CCNK, NEO1, RPS29, LAMP1, NOMO3, C11orf24, GET1, UBL7, QSER1, SSBP2, MYCN, ZBTB10, DDI2, UTRN, FOXN3, LAMTOR4, RRS1, SLC36A1, CEP112, CHAC1, TROAP, ARAF, GRID1, HOXA11, ANKRD52, CCDC97, VPS11, UTP15, N4BP2L2, PRICKLE1, PER1, REEP2, TFCP2, SMU1, FKBP14, ODF2L, AGL, PPAT, PLEKHF2, RFWD3, METTL2B, TRAF6, MYZAP, DNAJB2, SYNE2, CD9, CEMIP2, MAP3K11, DCBLD1, S100A1, TWIST2, FARSA, OPA3, RHOV, SNRPD3, DARS2, SRRM2, UBTF, CNIH4, ZMAT4, AAK1, PHB1, EMC6, MCM5, ADM, NPTX1, LBR, ARL8A, SDF4, ZBTB4, DNAAF3, KLF2, DCAF1, MSI2, FAM193A, YARS1, ARHGDIA, PTPRT, SUGP2, SKI, MBD4, TP53, DGAT1, MINDY4, EFHD2, ZNF512B, WAC, MED12L, ZNF223, NUDC, LPL, ZNF12, RPL34, ABL2, PNMA8A, SLK, GNB5, ZNF34, MSH3, LRP11, HIPK1, DDX21, SSBP4, C8orf44-SGK3, CBX6, LNPEP, ATXN7L3B, GRIPAP1, ZNF598, DHCR24, KIAA1210, UBE2Z, FAT3, SRSF9, IRS2, CSDE1, CD274, MACROH2A1, RAB11FIP3, TMBIM4, FLNB, ZNF695, C1R, PHKB, LONRF2, HSPE1-MOB4, FSCN1, RTRAF, RNF40, PINX1, PRSS23, GLI1, NAA30, ICMT, EMID1, RPP14, TSTD2, GBP6, RPS28, HOXC8, YRDC, BCL2L2, KLHL25, NR3C1, EARS2, DDX28, SMARCD1, SLC16A1, C1orf21, GATAD2B, F11R, DDX52, RNF11, MIDN, ACOT9, FZD6, DMKN, NMD3, NDUFA13, GRB2, REXO4, PLCH2, TBX1, LEPROT, C2orf15, CARF, MAGEB4, ATRX, ZNF483, SP1, QKI, CHML, ZSWIM8, NOB1, C7orf33, LARP1, ADCK2, DHCR7, UBE2Q2, CPNE2, NOTCH2, ATP6V1F, TYMS, GTF3C1, PDE3A, AP1B1, MATCAP1, PDE12, APAF1, HOXB6, HNRNPA1, ZNF701, AKAP1, DPM2, PTP4A2, ISM2, KDM5C, PRKACA, ATXN1L, JADE3, MED22, ZNF721, ZHX3, ADRM1, BMP7, RANGAP1, TIPE1, COASY, RBM8A, NME6, EIF5AL1, PREPL, MAFB, ATF3, RPL28, MICOS10, THBS1, TMEM254, WNK1, NOTCH1, GRPEL1, CAND1, XPO7, TFAM, SPEN, CLN8, TRIM28, ZNF551, CSRP2, FBXL5, EEF1A1, XTBD1, APRT, CDHR3, NSFL1C, CLPP, AAR2, AMER1, STX4, PARD6B, RPS27, TUBA1B, SNRNP70, RARA, RCE1, PPIL1, PYGB, VMA21, IRS4, MAP7D1, KCNJ12, PLEKHF1, ZNF85, AEBP2, CELF2, IMPA2, FHIP2B, NIPAL1, SLC38A1, BRD2, VPS72, PDK3, TMOD3, SPECC1L, PHF8, SLC25A14, ERVMER34-1, NUDT3, SRCAP, CDC34, KDELR1, SS18L1, DGCR6L, EEF1AKMT2, SPCS3, ZNF264, KCNJ14, ZNG1A, DNMT1, DGCR2, RPLP2, ANXA11, ZNF606, E2F2, ATXN2, DZANK1, SUPT16H, MRPL3, ZNF383, CWC22, ANAPC1, NELL2, YWHAE, NUS1, PPM1A, HLA-C, RPL36A, MLH3, GET3, LIN28B, CALM2, PRMT7, FIZ1, PTBP2, TXNRD3, MED18, NAGA, PARVB, RPS14, IGF2BP1, MLX, COQ10B, RPS15, RNASEH1, ANKRD36, GTF2B, ZNF805, MYSM1, AIFM1, ATP8B2, AARS2, DCTN3, TERT, SQSTM1, DDX6, AMMECR1L, LYRM7, CARD8, ALAS1, TRIM67, MBD2, PLXNB2, TCEANC2, SREBF1, COTL1, INMT, ZBTB37, BLOC1S6, SH3PXD2A, INTS5, CAPN15, SOX4, BCL2L1, JMJD1C, COA8, PAN2, SMKR1, AGK, THAP6, ACTB, POFUT1, UBE2N, TRIM71, MIER3, LAMA5, GPR50, DYRK1A, PPIF, PDXK, SGK3, NONO, CLEC16A, NOM1, PPP1R13B, CCNF, BAG4, SRSF10, FOXK2, EID1, TUT1, CAMK2G, NHLRC2, UBE2V1, PHLPP1, CERS6, GIT1, FADS6, PTPN13, ZNF107, FOSL2, PRPF31, NACC2, SLC43A1, HIVEP2, KCNN1, MOB1B, VPS39, SETD1B, TIMM10, YOD1, PTMA, DOHH, NADK, POLG, ARPC3, FYRD1, SYK, TMEM64, SPIRE2, EMC8, ZNF566, DDX41, PPP1R26, EIF3G, B4GALT1, FAU, RPS17, EXOSC10, UBAP2L, DMAP1, A4GALT, MGAT4B, TFRC, SEC63, JMY, CHAF1B, ADCY7, RALGAPA2, TMEM81, KIF1B, AXIN1, SFT2D1, SHCBP1, PBX2, PNPT1, ASCC2, RPS23, P3H3, DYRK2, RNF7, ZMYND11, AATF, BTBD3, ZNF417, ZFP62, E2F3, TJAP1, BEX4, ZFP28, RNF216, SUMO1, FAM216B, ELAC2, RPL5, UCK1, SLC39A9, NCOA3, GOLGA3, SNX10, PITHD1, EMD, CNFN, MAP2K6, BRCA1, ZC3H11A, TMEM101, FAM168B, DCTN6, SORCS2, GART, ZNF799, PI4KA, PTP4A1, PRDX4, PIP4K2A, TMEM131, MRM3, NUCKS1, GALNT4, SYT6, INO80B, GTF2I, EIF4A1, TMPRSS6, MPP2, MPLKIP, TIA1, COX7C, SETD7, ERBB3, ABHD2, GRSF1, NYAP2, FOSL1, SGO1, ARRDC1, ZNF714, TPD52, RTL8A, ATP2A2, CLDN10, DCAKD, HOXC4, ANKRD13D, TARBP2, RAB4A, GNL2, TNPO2, RPS18, FGFR1, DNASE1L1, SOCS1, LDB1, VCPKMT, TUBB, SLC5A2, SUV39H1, SIGLEC14, TNFRSF10B, PA2G4, UGT8, VTA1, SMG1, SEC11A, YJU2, HNRNPH1, RHOC, NEK1, NASP, NKX2-2, TMEM243, CFL1, CREBZF, OPRL1, PPP4R3A, ADAM10, FUZ, ENTPD1, BCL9L, SPIRE1, HOMER1, CCDC136, POLR2M, LY6E, WDR26, SIPA1L2, CLTC, EIF2S3, ZNF503, PKM, UBAC2, ORMDL2, MTHFD1L, SATB1, MARCKSL1, TOMM40, C2orf68, CERS5, RPS21, C21orf91, FBXO44, ENO1, BOK, SURF2, SEC31A, MRPL12, TRMT61B, CELSR2, CDC25A, CCDC127, ZNF746, GOLGA8A, ATP5F1B, PRPF38A, H2AZ2, TNFAIP1, MRPS18B, ABL1, DCAF7, PRPS1, ZBTB21, H4C15, RSRC1, HCLS1, ULBP3, RACGAP1, DCAF17, AGO2, FZD1, USP21, CBY1, LRRC40, ITGA5, POFUT4, DYNC2I1, PIN1, MCM7, TIPIN, CDIPT, TTC8, EXOC5, RAB3IP, ZDHHC20, VIM, CDC37L1, DPYSL2, CDKN2D, HUWE1, PAQR8, TUBB4B, ZBTB41, SRF, FGFBP3, TRPS1, DSG2, PYGO1, MIEF1, PHGDH, PRR13, MED4, PITX1, ATP1A2, CAPRIN1, PLAGL2, RPLP0, CSRNP3, CCSER2, SREBF2, HNRNPDL, FAM167B, ZNF608, AGO3, EXOC7, RNF19B, RUNX2, GLUL, ZNF792, METTL27, WDR4, EPB41L2, CASC3, NRP2, PGD, CSNK1G3, DIRAS1, ATP6V0B, TRAP1, LAMB2, SAP18, UNC13A, EPHB3, TMEM184A, NFE2L1, VKORC1, HMGA2, SPTBN1, RGP1, CAPN7, CBR1, CDC42, TRIM2, CASP2, F5, GTF3C3, SHLD2, SON, ILF2, IDS, DHX38, TTYH3, ENOPH1, CUTA, MEX3A, RTN3, BTBD1, TEP1, TRAT1, H2AX, GTF2H3, GATD3, IER5, HES6, CYP2W1, GPI, NT5DC2, PPRC1, FHIP2A, NHSL1, EDA2R, SEPHS1, CRKL, ZNF664, ACAP2, UTP14C, DYNC2H1, HIC2, VDR, RFTN1, AHDC1, KCTD20, ABI2, CDK5R1, SNRPD2, IPO5, ARHGAP6, GRIK5, L2HGDH, UBQLN4, MKKS, ATP5MK, CLDN7, ABCF1, PSMA7, SHMT1, THAP1, HIF1A, RNF14, RNF10, DNAJA3, PSME1, ATN1, MTHFD2, XRCC5, TOPBP1, MFSD12, CABLES1, MORF4L2, BIRC5, IHH, EGFR, HNRNPUL2, GOLM1, RREB1, WBP2, CYCS, CDS2, HNRNPH2, C20orf144, RPS3, SNAI2, H1-4, GPRASP3, FGB, SERF1B, CASKIN1, NDUFV3, AIFM2, NUCB1, TRMT9B, ATP1A1, BCOR, DNPEP, SPRED1, PIGA, YTHDF1, SLC38A2, ZNF154, EPHA7, SLC4A2, ECE1, PDLIM2, MAP3K5, DCLRE1B, HCN2, RPL7A, ASCC3, ANKRD54, IFT38, C8orf33, BAG6, MEAF6, FEZ2, ZNF708, APP, DGKA, PKIG, MTCH2, CEP89, EIF4G2, KAT6A, KCNK12, CNGA4, BRAT1, TEX261, ZNF700, ANGPT4, ORAI2, ZNF629, SRRM1, PRRC1, ARID1A, ARRB1, ZNF621, DCTN4, RGS12, ABHD18, MAF1, DDX17, KPNB1, MEIS1, ENTPD4, CTNNB1, ZNF226, MON2, CD2BP2, INSYN2B, TMOD2, SLC9A1, H2BC11, TAF1D, PMAIP1, PAK1IP1, ZXDA, NYNRIN, PHKA1, DHX33, STMN1, ZNF347, HSP90AA1, SEPHS2, CAP1, SLC1A4, PLEKHA1, ZNF772, NRSN2, TCHP, RIOK2, RPS12, TMTC1, PCBD1, TMEM59, ILRUN, PLPBP, NOA1, EFHC1, SCYL1, SLC10A7, PSMC5, CYFIP1, TAOK1, DLX2, SPRING1, PSMD8, GOSR1, DVL3, LRRC10B, RCC2, DHX40, ARK2N, ZBTB45, ZMAT5, ZBTB39, ATXN2L, PDZD8, HNRNPA0, BCAS4, RPL21, RNMT, ACTG1, FAF1, PARD3, SUCO, NIBAN1, TIMM8A, ABT1, PRDX1, MYBL1, METTL2A, STT3A, ZEB2, RNF103-CHMP3, PRPS1L1, BICDL1, PFKFB2, SCAMP1, DEK, ACIN1, METTL8, POPDC1, NKIRAS2, GSE1, NIBAN2, ABCD4, TMEM50A, USP30, AKT1, DSN1, BRWD3, SELENON, BZW1, EIF3A, MACF1, KIFAP3, TNRC6A, ZFYVE21, FAM117A, GRIA4, HCN4, FLII, MDM2, ADA, NCOR1, BRPF1, EOGT, DSPP, ADAM9, GEMIN4, FRK, KPNA6, VPS13C, FYCO1, GNAI2, ELAVL1, GNL1, RRAD, AVPR1A, RNF115, BCAM, PTEN, ITSN2, AP3D1, RIMOC1, RRAGD, SESN3, RNF145, ADGRA2, STIP1, FBXL18, AARS1, GGA3, TBX2, ABLIM1, PPP2CB, KNTC1, LETM1, NOLC1, ZNF488, CEBPA, CCDC39, IARS1, COPS7B, LARS1, KCNMB1, ALOX5AP, RABL6, CKAP5, HECTD3, ARHGAP42, CCN2, CYTH4, DAZAP2, PSME3, HNRNPA1L2, TPI1, RBMS2, UBD, CANX, NARS1, PRRC2A, NCOA4, TMEM98, TSNAX, UBA1, TMEM120B, NCDN, VPS37B, SMAD2, FOXJ3, MEGF8, GLUD1, CPS1, HNRNPC, HEATR5A, MTRFR, C17orf75, SS18, GREB1L, EFNB3, VAV2, MYRF, MYO9B, ZBED4, CXCR4, CD2AP, SLC39A8, IRGQ, IGFBP4, CPNE3, SYNGR2, TAF10, ERG, EIF4A3, ARGLU1, DICER1, DLG5, MAPK8, ENKD1, EVI5L, MORF4L1, POM121, NPNT, TMF1, TSC22D3, HSPA14, TLN1, RMND5A, RPS2, GPX1, KIF1C, DENND5B, WDR6, ZDHHC5, BCLAF3, MIDEAS, FAR1, RPL36, MMP9, SLC19A3, TP53INP2, NUFIP2, SHOC2, CEP250, MTIF2, RPS27L, CALHM5, SPPL2A, TOMM20, PSMD6, CCND1, KLC2, SHISA6, DDX54, FASTK, HOXC6, MAP4, MMP3, C19orf47, SETD5, PYGO2, PEX5L, CNNM4, FBXW2, IL4R, RNF168, APLP1, TOM1, CLU, CAMLG, PROSER3, PTGR2, SMARCC2, NUP214, MED16, FIS1, ICOSLG, PITX3, NDUFV1, MLLT1, SRSF11, HSPD1, ZNF148, SLAIN2, MPC1, CYB561, GPR173, SHROOM1, TNFRSF12A, ABCC5, LSM12, IFIT1, RBMXL1, BCAT2, CST9, PPM1L, RAB40C, PSMD1, DCTN5, ZNF670, TNK2, ZNF286A, MCM3AP, GLCE, MET, KMT2A, AUP1, MYBBP1A, DEPDC1, REXO1, DIMT1, KLHL26, FLNA, IFNAR2, H2AC20, MFRP, ANXA5, GNS, MRPS24, MATCAP2, UBR5, ANKRD24, CHSY3, RNF111, AKAP10, EPG5, RELN, TOMM5, TM9SF3, PPARD, KANSL3, PBOV1, CBX5, FBRS, FEM1A, TTC36, UPF3A, NADK2, ARIH1, LRP3, PRKCD, MRPS26, AP2M1, FIBCD1, PABIR2, PLOD2, PEX13, ZC3H4, TSPAN33, GTF3C4, KCNH2, HARS2, EHMT1, MYO10, ATL2, PHACTR2, FLOT1, SPTB, ZNF557, NEURL1, CDX2, SF3B3, ID3, FERMT2, GPBP1, FABP4, SUGT1, ZNF362, NRAS, SERF1A, PTK2, CHMP2B, TRIM56, SLC35F5, NUP54, CUL5, VARS1, DEF8, LIN7C, C2orf72, TET2, BCL11B, USP5, KIF5B, MYC, CAMK2D, MID1IP1, ACTR1A, EIF5B, ZBTB18, PATZ1, NAA50, SLC2A1, ZNF326, MYCBP2, SEC16A, CLEC4E, SLC6A8, HOOK3, FAM168A, FGFR4, SLC35A1, H4C4, RPS10, PSMC3IP, OCRL, GTSE1, ARHGEF3, ACADS, OLAH, CTC1, UCP2, CPSF7, RDX, KCTD2, RARS1, UBE2S, TUBB2A, ZNF121, CTSD, PCSK2, CSTF1, CD3E, USP40, LCN2, GNB2, CHMP3, LUC7L3, ZBTB7A, PRR14L, HOXC11, ZNF256, CAPZB, RAD51B, PDHA1, SPATA3, ATXN7L3, NRBF2, STX16, ELN, ERGIC2, ANKS4B, KRAS, PFN2, CYP1A1, GRIK3, RRP7A, RUFY2, IL2, COBLL1, NR2C2, GNL3, ILF3, TRAM1, KIAA1671, TBC1D22A, DYRK1B, CDH1, EIF6, AUNIP, NCS1, HAX1, MARK3, ADRA1A, L3MBTL2, NOC2L, LDHA, TCFL5, PDXP, KLK2, MYO5A, SNRNP200, C10orf88, HSP90AB1, TAOK2, IREB2, CAMSAP2, TSEN54, SLC45A3, H3C10, FTSJ3, MKRN2, NOTCH3, MRE11, KPNA2, SEMA7A, RAC3, F9, BSN, FOLR1, PCYT1A, CCND3, CCDC9B, PPP2R5A, SEMA4C, ATF7IP, TMEM184B, GRK6, ZNF512, LMOD3, HMGN1, SH3BP2, RASL10B, EIF3C, ZNF681, NLRX1, AKIRIN1, CASP7, CDK13, PPARGC1B, CHD4, SDHAF2, CNN2, SENP1, E2F7, SYNM, GRAMD1B, AGO4, GPATCH4, MB21D2, ELK4, TXN2, RER1, SMG6, NRIP2, NKRF, TCP1, PPP1R9B, AEN, GGT7, SLC47A1, LHPP, SPTLC1, BLMH, POLDIP3, RPS9, WDR5, UBXN7, NCAPH, BEND3, STUM, IGFBP5, C1QBP, ACACB, YBX1, LCTL, HK2, PSMC4, SPNS1, APH1A, MNT, UBQLN2, VIL1, KIF26B, INPPL1, CAD, RBM47, FGFR3, CSNK1E, GPATCH8, FANCD2, RRP1B, SPRY4, CRNKL1, PCNT, CARD10, HCFC1, SMPD4, PHKG2, RUSC1, GPR155, DIP2A, BRD4, MRPL58, LDLR, IVD, B4GALT5, SPTY2D1, CNOT12, SERPINH1, ABCC6, KARS1, RBM39, PLOD1, DENR, EIF4B, PLA2G4F, PLD6, MAT2A, GNPAT, SMC4, FYB1, ST3GAL2, ZNRF2, MYPN, SLC50A1, TIMM23, TMEM100, PPP1R10, UBQLN1, TCF19, CDCA7L, NABP2, RBM42, NLE1, PDPK1, ARMC6, MID1, SLC27A4, EXOG, PHLDB3, PRADC1, PFKL, TRIP6, ATP5MC3, RB1CC1, HNRNPK, RAB36, PLXNA1, ROCK2, EZH2, ATAD2, RRBP1, CHCT1, HOXA5, CASP3, ACLY, GCN1, NDEL1, ELP2, TOR1B, RPTN, BUD23, MC2R, ALKBH5, AMPD2, TSKU, BACE2, CREB3L2, CADM1, TXLNA, EGLN1, MCUR1, ABHD12, SPAG9, SUZ12, ELOVL1, FRY, AKAP13, CAPRIN2, DST, JUN, TULP4, ATP5PF, MMP7, GANAB, MZT1, PUF60, MSH6, PTPA, ZNF354A, TSG101, TIMM50, FOXL2, ECHDC2, PHAX, DDIT4, TOP1, CIZ1, ADCY9, TMEM170B, SSR4, STK40, EIF4A2, ZFP36, GYS1, VAPA, IGF2BP2, SUPT5H, CMTM4, TUBGCP4, LIN54, PPM1D, MEF2D, ZNF703, ZNF460, FEM1B, CTPS1, COX8A, CYSTM1, ZNF180, SF3B2, AGO1, NXT1, ZNF426, STRN, BCAR1, EXOSC2, LDHD, NEU3, EXOC6B, COQ8A, PHLDA3, WASF2, SOCS3, HDLBP, NOP2, STX6, ATP11A, FOXO3, VAPB, ASCL2, BTG1, DYNLT1, PITPNA, ERLIN2, CABP4, ZNF704, STOX2, PMM2, COG1, PIGS, RING1, PHACTR4, SRPRA, BMS1, GPAM, XRCC6, PLEKHG4B, TSPAN3, GRWD1, TMEM9B, TAGLN2, HSPA1B, HSPBP1, UQCRQ, DDX56, MEI1, PLXNA3, DHX15, TBL1XR1, STK3, ERBB2, CAPNS1, SPTAN1, MZT2B, MTR, PPARG, MAP3K10, MTG1, PPP1R15B, SORD, NOL7, ZFX, ITGA9, TTC39B, MRO, SRARP, ARFGEF3, NDST1, MDH2, RNF167, HSPA8, PSMD7, PHF23, GSK3B, ABCF2, FKBP4, FASN, STK35, SIRT1, GTF2H4, PLD3, DGKZ, CDC73, SLC39A13, PTRH2, COL19A1, SLC23A3, APEX1, FAIM, SHMT2, YME1L1, PSD3, NACC1, PTPRK, ZNF185, THRAP3, TKT, PABIR1, KLHL15, ASXL2, TFAP2C, INPP5E, RXRB, STYX, HYOU1, SMO, POLR2A, TOR1AIP1, MKI67, H1-0, UBA2, AKT1S1, GDE1, EPM2AIP1, HNRNPM, COL23A1, DIPK1A, PHYHIP, TBC1D2B, PSEN1, CNBP, MAN2A2, PDE1B, MED15, NAPG, YIPF6, POLR2L, NME4, GCLM, PURA, TMEM151B, SLC1A5, ZNF610, SCIMP, EFNB2, HDHD5, IGSF1, RPF2, DSTN, NUP98, YY1, HSP90B1, HPS1, HMGXB3, PHTF1, AMBRA1, GHITM, ZNF48, MYO3A, ACTA2, ARHGEF1, PLSCR4, ASXL1, G3BP2, IGF2BP3, ARHGEF28, ZNF850, MYH9, GFER, RPL7L1, URGCP, TIMELESS, FCHSD1, POLR3K, RD3, UBE4A, IGLON5, ZNF138, HADHA, NFATC2IP, FIGN, NT5C, SLC19A1, AOC3, TRIM8, CALN1, JAG2, CCN1, MYG1, NME8, GSS, BBC3, RHOA, ANAPC7, MCL1, BLTP1, MTPN, SLC23A1, H2BC12, FEM1C, TXNIP, ZC3H18, HMGA1, M6PR, ZNF207, ZZEF1, TWF2, ESD, POLR3H, TRPC4AP, PSMC2, SLC11A2, HSD17B4, ZNF689, NETO2, SALL2, ZNF607, DNAJC28, MDN1, AP1G1, ANKRD33B, BBX, FAM114A1, PI4KB, LCOR, COCH, LRRC59, H2AC7, SETD6, E2F1, PDE1A, GFOD1, YWHAZ, PTBP3, EEF2, NUBPL, GPR26, SCML2, INF2, EMB, TMEM214, PRPF8, ITPKB, PLEKHG4, CCNI, SCD, UBA52, SMAD3, TARS2, SYAP1, CLUH, ARL5B, ARID5B, GAPDH, PFN1, AURKAIP1, SH2B1, GOT2, MECP2, SFPQ, LRCH4, ZFR, NUCLEOLIN, LSM10, RC3H2, RO60, AR, PPP4R2, CUEDC2, BAMBI, SPIN4, PEDS1, NDUFA10, TMED9, GNAS, CHCHD2, TPST2, CYB5R3, CXCL12, SDK2, RNF5, SP3, TBC1D15, MAST3, CGAS, BRWD1, TMEM109, LIN52, SCAF4, SMG5, APBB1, ARL6IP4, KMT2C, TSFM, SET, ELOA, PIK3R3, ZNF275, MECR, MOAP1, PGAM1, MAGEF1, PSMD2, PPP6R1, ARFGEF2, PKD1, DNAJB6, PSAT1, BAZ2A, CSGALNACT1, TENT5A, POC1B-GALNT4, NPAS2, ACOX1, KAT2A, STK10, RPS24, CDKN3, KREMEN1, CTNND1, FAM107A, RHOQ, FURIN, ADAR, PAGR1, GAN, SLC25A3, MXD1, ACP4, TSPAN6, CCS, FUS, PSMG1, PEG10, THOP1, ST6GALNAC1, DERL2, GOSR2, CCDC47, NCAPD2, HDIP1, AFF4, WNT16, RPL27A, CKS1B, USH1G, LRRC20, ZC3H7B, ARAP1, SOWAHA, ADCY1, SESN2, PLAG1, P4HB, GTPBP1, EED, ATP13A3, TMEM161A, GLTP, AKAP7, ZNF8, MOCS3, RAB31, EN2, NCLN, PLEK2, MMP2, THRB, TNRC6B, SLC12A6, PEDS1-UBE2V1, DHX30, MOB4, SAV1, TACC3, ORC6, IGF1R, DHX8, DEPDC5, MAZ, BLCAP, ELOB, FAM89A, SLC25A4, PRDM16, PPP2CA, BRI3, NVL, CDCA4, SERPINE1, KIF21B, BAG5, CEP44, CECR2, TOR2A, CREBRF, LONRF3, SNX11, SCAP, CMPK1, DVL2, LMNB1, MIGA1, TMBIM6, CHTF18, ZNF202, GID4, IL10RA, RRM2, CDH2, PARP1, APOL6, SKAP2

Column: Suppl_Table6_xyz11965c0dc4b98.xlsx-Sheet1-Gene_2
Caption: Supplementary material
Genes (834): QPCTL, DPM2, RHOF, ZNF70, HYCC2, ZBTB35, CEP250, CAMLG, ACADL, EIF2S1, NKAP, PAIP2, C19orf12, MICOS10, FAT1, ANKRD40, MCM7, DAZAP1, STK38, AQR, HEBP2, SAP30L, TASOR, SAR1A, ZNF17, NAA50, GDI1, PHOX2B, YY1AP1, AP1B1, TTLL1, SLC16A4, MAP1B, HSPA14, CLDN23, WARS1, PJVK, TJAP1, POLE, SAPCD2, POLD2, SF3B3, AGAP9, UGGT1, ERCC6L, MTCL1, SGTB, WIZ, CDKN1C, RNPS1, PTDSS2, FUT2, UBE2F, SMC2, ADAMTS17, ETS1, ZNF708, PCNP, RBM15B, GP5, SCARB2, SDHA, KIF1C, ZEB2, SMTNL2, ALG3, SLC10A6, CASC3, ZNF236, KIF4A, AKT3, DSN1, LRRC47, DPP8, NHLRC2, HINT1, CSNK1G1, MED10, KLHL26, TXN, ZNF317, LRIG2, ZFYVE9, NSUN5, SUN2, AQP6, HNRNPH1, DOCK7, COIL, COX6B1, NKRF, COX18, SLC25A19, CLTC, MOB1B, HCFC1, CENPO, MSL2, LAX1, KIAA1210, ZNF607, H4C14, PMPCA, NGRN, METTL14, TIMM50, ZNF652, KITLG, MYH9, MDN1, NUDT19, TMPRSS12, CCL22, SLC10A7, DNAJC3, DPYSL5, TMEM33, UBA1, IRAK3, TSPAN13, BZW1, DDX21, LY6G5B, XIAP, TEX10, SIGLEC10, MACF1, SRRM2, ASXL2, MROH8, AGTRAP, SLC25A45, BAK1, TMEM41B, ISG20L2, RANBP10, COL5A2, RPL24, GIGYF1, TOM1, MCF2L2, FYTTD1, KMT2D, MTRFR, PACS2, POM121, TMEM11, SLFN12L, VGLL4, PKM, TIMP3, CASKIN2, SYNJ2, TNRC6B, PHAX, KIAA1328, STAT5A, CLOCK, TMEM184C, SLC25A10, CACNG8, UBL3, PARK7, MDM4, EXOSC1, SOCS5, DSEL, FTO, ARSK, SHISA2, TRIB1, TBXA2R, FASN, ENO1, ESCO2, MAK16, PDXDC1, YY1, DAXX, CAPZB, CTNND1, TIAL1, SLC1A2, TLE3, PPP2R2A, SNRPD3, ZFAND4, BPTF, C18orf32, MINK1, PI4K2B, PPP6C, CLSTN1, FBXO45, ZDHHC20, MSRB2, CEP97, SLC25A51, IGFBP5, EXOSC2, DYRK3, SMARCA4, GLP2R, FBXW8, NLE1, PLXND1, TIPARP, BCL2L11, DYRK4, SNX4, OLA1, PHRF1, FUBP1, KPNA2, GJA1, SHC4, SNRPD1, POMGNT1, CLEC7A, MANSC1, SRRT, BCL10, GPBP1, SV2A, HDLBP, UPK3BL1, H4C15, SFT2D2, TCEAL1, PAFAH1B2, CCNF, ZNF124, EML6, NDUFS5, CLEC17A, ANKRD52, PLEKHH1, HEXIM1, KLHL15, SON, SACK1G, NUP155, YLPM1, FICD, SORT1, GALNT3, SYTL3, TP53, ATM, MEA1, STRIP2, MRNIP, PCDHB11, TFAP2A, LYSET, PRIM2, FAM3C, RBBP4, ATXN3, RFTN2, SNX1, PURB, TOP3A, SEPHS1, PRICKLE1, ZNF490, RBMS2, STX1B, SRSF2, MYLIP, SLC25A36, SLC1A5, FOXC1, ZNF451, DICER1, EHD2, UBXN2B, NFS1, PGAM5, CDKAL1, PPRC1, NAA25, SUSD1, ZFP1, LMBR1L, MTMR10, CPSF2, NRAS, ADIPOQ, PIP5K1A, ZBTB37, PGPEP1, KCNQ5, CTDNEP1, FRRS1, CAPN7, DDX6, TBC1D19, ZKSCAN3, C8orf33, KIF3B, INPP4B, OGFOD1, HERC4, LRATD1, RBM8A, ARK2N, MMP1, PPTC7, HECTD3, ZW10, PPM1H, RETREG2, PEBP1, CD46, RAB4A, PLEKHB2, GLRX5, ZNF99, PRRG4, MBOAT2, FGF2, EZR, DYRK2, PTRH2, EN2, STN1, SLC60A1, FOLR1, TACO1, SLC35E2B, TFIP11, CSDE1, CD3D, RPS17, MTA2, ZYG11A, DMWD, RPS2, ZNF550, YME1L1, ACOX1, KPNB1, UBN2, ZNF641, CANX, TNFRSF13C, SLC25A34, SEC24C, NCOA7, HNRNPUL1, ESR1, CDKN1B, UROD, WDR75, FOXO3, SCNM1, ZNF460, CHMP1B, CCDC77, STMN1, ITGA3, PLXNB2, MLLT6, MKKS, PANK3, ATXN1L, ZNF695, ZNF280C, MDM2, KLF8, COG5, CSTF2T, KLHL27, ADAM9, ELOB, PHACTR4, ADA2, ZNF701, LIN7C, MROH1, PDIK1L, EEF2, EIF3B, LUC7L2, SLC29A4, PLEKHA1, XPO6, NOM1, CDC73, CIAPIN1, HOXA13, H2AC13, DARS2, FAHD1, ARID3B, LLGL1, ZNF714, DUSP28, GTF3C5, GHITM, RPL12, TMEM245, ZSCAN29, ATF5, NPY4R, RREB1, UBE2N, RUBCN, TCERG1, CAST, MOB3A, GPCPD1, RMDN1, KPNA6, OAZ2, OSBPL2, NDUFB5, LYPLA1, TMUB1, HDGF, ACAA2, PLD6, UQCRQ, MYH11, IL12RB2, AUTS2, ZBTB7A, ZNF584, TMTC1, MRO, LGALS3BP, TWIST1, JTB, MYADM, CAPRIN1, FAM13A, TRPM6, CABYR, OTUD1, CLCC1, ZNF674, KIF5C, AMPD3, GOLGA4, SUMF2, OIP5, AFG2A, MN1, AKIP1, RNF24, ZNF703, SSR3, DNAJC10, VCP, ZCCHC8, PNMA2, DARS1, CDC27, TRIM44, MDH2, ZNF557, SKIC2, CORO1A, PCNT, MCM3, PRDX4, AHSA1, TRUB2, MEGF9, RPP30, ZMYND11, ZNF805, OCRL, MCM3AP, SLFN11, PTP4A1, RNF4, TRPS1, FBXO21, KLHL21, LYN, DERA, SCD5, MORF4L1, NOLC1, FOS, ABI2, PRKAR2A, SLC38A7, YWHAG, ACACA, DESI1, KLF17, HMBOX1, RAB3IP, CPSF6, HAPSTR1, LNX2, ZFAND5, RPL8, ANKFY1, GALNT10, DHODH, RBM48, ATXN7L3, U2AF1L4, HMGA2, GOLGA3, PFN1, MED16, ANGPT4, EXO5, MPLKIP, TLN1, SMAD9, PPM1L, FAT3, ARL5B, OSBPL10, DCAF7, KNSTRN, SELE, MGAT4B, MRPS16, IARS1, SIPA1L2, PTK2, CEP104, PIGR, FPGS, DBNL, PRPS1L1, GDI2, SLC19A3, VCL, ZMYM1, SHLD2, HMGA1, INO80C, ARL6IP1, STX7, NKAPD1, POLR2J3, SIGLEC14, TANGO2, FKBP1A, DHDDS, ETV3, GGCX, HSP90AA1, HAUS8, DTD2, PPM1D, TNFSF10, ITCH, SCUBE3, EPB41L2, CHORDC1, PCDHA6, QKI, TMED7, SETD1B, SLC11A2, SS18, ABLIM1, HIPK2, SOD2, CDK6, NDC1, RBSN, IKZF3, GNL3L, EIF4G3, VANGL1, PKP2, CDKL5, DERL2, SUGT1, HNRNPD, DDX3X, GCNT4, CRCP, TRMT5, EVI5, GBP4, UBE2B, IRAK1, XKR4, ZFP30, SNTN, PRXL2C, NOTCH2, ILK, ZNF665, PIM3, TRAF3IP2, PSMC4, FLNA, FOSL2, USP15, RAP1GAP2, UBIAD1, ARL8B, UHRF2, ZNF711, SACK1B, C3, RNF10, RNF6, GANAB, NARS1, WDR55, EIF4A2, APOBEC3F, UBR7, MATR3, EBNA1BP2, ERGIC1, CRIPT, TANGO6, NAV1, COL5A1, PPP1R14C, WHAMM, PAN2, PELI2, MESD, TTC39B, NUDT7, ACTB, MAPK1IP1L, TMCC1, INMT, ZFYVE16, ZFP91, DOCK5, FBXW2, DIRAS3, RPL7L1, GLO1, TTC21B, SYNE2, ISY1, THOP1, TATDN2, EXOC8, RBM10, STOX2, TFDP2, TMPPE, CKAP2, SMC6, BBC3, MSANTD4, PTEN, CEP20, NSMF, CEP43, CRKL, ARMH3, WWTR1, RAP2B, TOX4, TES, SERTAD4, CPM, PNRC2, TESMIN, UBE2D4, BRWD1, WASF2, C19orf47, REEP4, PRRC2A, MAT2A, WDR6, TRAP1, ERCC6L2, IRS4, BRI3BP, GRB10, SPTLC2, ADAMTS4, PPP2R1A, GJD3, ICAM1, TCOF1, POLR3D, EPS8, FNDC3B, MGMT, GCN1, TMEM239, MAPKAPK5, SPDL1, PPP1R16B, CNEP1R1, ZNF623, TRAT1, CBX2, PTBP3, ATL3, IGF1, ZNF772, ZNF284, PTPDC1, IGSF6, AGO2, STK4, RAB36, C11orf58, ATP6AP1, NDUFA7, LSG1, ZNF749, ARHGAP42, TMEM91, HAUS3, CDH7, ALG10B, KLLN, DNAH17, SNX27, ACTG1, LRP10, SERPINH1, SSR1, ITGB3, NUP43, MYC, FAM53C, ZNF324B, PBX2, BPNT1, SIT1, POLR3K, ASCC1, PCBP2, SLC35A2, PLLP, PDF, DKK2, TMEM167A, KIT, EIF3I, GDAP2, ATP6V1A, RECK, EXOSC10, TNRC6A, GPATCH8, CBY3, IRF2BP2, PIWIL1, TMPRSS4, CEMIP2, RFC1, SSX2IP, ARID1B, NCKAP5L, UBXN2A, KLHDC8A, ADD1, MAZ, MORN4, CSTF1, TNS4, MLH1, TTC9C, GNG4, ZNF275, ZNF770, HES1, USP9X, PDIA6, ZNF417, APP, BAG6, HSD17B12, CCDC47, RRAD, RIMOC1, CERS2, DNAL1, HAVCR2, DAG1, FBXL18, SSH2, DNAH9, MED28, RNF215, EXTL3, TOR1AIP2, DBN1, ATP11B, SLC6A9, AGXT2, GARIN1A, ATP7B, MIDN, NCKIPSD, BACH1, ZBTB5, RABL6, RASSF9, TP53BP2, TMEM120B, CDK18, ATOSA, CREBBP, IPO5, THAP5, MRPS14, SPTBN2, SERAC1, SPTY2D1, SART1, FAM186A, CERT1, FNDC3A, POFUT4, BAMBI, CSAG1, NPR1, MIER3, PIGQ, PPP1R15B, NCAPD2, TRIM66, PRICKLE4, AHR, PAQR5, SLC37A4
